Source: Rummagene, which extracts columns of genes from supplementary tables. Genes are given as human symbols even where the study used another organism, and not in the table's order.

Genes (11): MBNL2 MBNL1 ELAVL1 FMR1 TAF15 APC AGO2 RBFOX2 RBFOX3 FUS RBFOX1
Column: nihms901244.nxml--HITS-CLIP_datasets_used_for_RBP_Analysis

Paper: PMC5630512
